Source: Rummagene, which extracts columns of genes from supplementary tables. Genes are given as human symbols even where the study used another organism, and not in the table's order.

Genes (6): BTD, CAPN3, CYP21A2, NEB, SLC25A13, USH2A
Column: main.nxml--Gene
Caption: compound heterozygous or homozygous for variants in a gene associated with an AR condition (**Table 3**)  Clinically significant compound heterozygosity or homozygosity for autosomal recessive (AR) conditionsBTDCAPN3NEBCYP21A2SLC25A13HBA1/2USH2A

Paper: PMC10774867
